Paper: PMC7953769
Gene lists read by software from the paper's tables and supplementary files (Rummagene). Names were converted to human gene symbols, whatever the organism studied; row order is not kept.

Column: 40246_2021_Article_319.nxml--Gene
Caption: disrupted social and emotional communication, learning problems, anxiety, epilepsy, language defect, and restrictive behaviors [**1**]  All of the genes which have been involved in ASD progression in Middle East populationDRD3GRM7HTR2AHTR2CSLC6A4BDNFCC2D1AHTR1AGABRB3NRP2OXTRMAOBCYFIP1/2SNAP25CNTNAP2ACEBDNF, BACE1BDNF-ASBACE1- ASTNF-α, IL-6, IL-17, and IL-2IFNGIFNG-AS1HOTAIRFOXP3HLA-DRB1MTRRMTRCBSMOCOSVDRRORARIT2VMAT1DRD4SLC6A3DRD1MTHFREN2PIASXRCC4
Genes (23): RORA, ACE, MTRR, MOCOS, DRD4, GRM7, CNTNAP2, EN2, MTR, OXTR, GABRB3, XRCC4, DRD3, MTHFR, CBS, SLC18A1, FOXP3, NRP2, MAOB, SNAP25, HLA-DRB1, VDR, RIT2
